Paper: PMC10198996
Gene lists read by software from the paper's tables and supplementary files (Rummagene). Names were converted to human gene symbols, whatever the organism studied; row order is not kept.

Column: 41598_2023_34770_MOESM7_ESM.csv--Unnamed_7; 41598_2023_34770_MOESM7_ESM.csv--Unnamed_8
Caption: but all of these SNVs were annotated as non-coding SNVs in 5’UTR (Supplementary Table **4**)  Supplementary Information 7
Genes (12): NFU1 DNAAF19 HNF4A MSH2 ELN MYOT F12 IL1RAPL1 NDUFA2 FRMD7 AP5Z1 INVS

Column: 41598_2023_34770_MOESM9_ESM.csv--Unnamed_3; 41598_2023_34770_MOESM8_ESM.csv--Unnamed_7
Caption: Supplementary Information 9
Genes (26): ZNF493 CD320 RMP64 MYOC STAB2 IFNA13 DNMT3A BTD FASTKD2 TXNDC15 GAGE10 ZNF91 RAD51C NIPAL4 MIGA1 HAUS7 GYPC CUBN TKTL2 YIPF7 ECI2 SLC4A11 CCDC87 ZNF334 MYEOV NME1

Column: 41598_2023_34770_MOESM8_ESM.csv--Unnamed_11; 41598_2023_34770_MOESM8_ESM.csv--Unnamed_12
Caption: and orangutan, 26 human-specific start codons were identified in the human genome (Supplementary Table **5**)  Supplementary Information 8
Genes (4): DOCK11 GGT1 MPG ATM

Column: 41598_2023_34770_MOESM5_ESM.csv--Unnamed_7
Caption: in the natural populations using the dataset from the 1000 Genomes Project. Across all **2**  Supplementary Information 5
Genes (771): PTPA PPP3R1 SPART IGSF22 MLH3 ZACN COPS7B PTK2 CMTM7 TAGAP CENPX BTD SYT3 TMEM235 AXIN1 PDE4B GNAI1 VDR DHX30 SLFN13 UCK2 RAB6A ANKRD36B TTC39C FBXO42 NPBWR2 NFXL1 ORM1 AKR1C4 GIGYF1 LANCL1 FMOD LGALSL SULF2 TMEM86B PEA15 KLHDC4 AMER2 TMPRSS3 MXRA7 HSF2 ANAPC10 ZNF670 OR5K2 FAM25A GLP1R ADPRH SMIM7 EFEMP1 STX18 GPA33 PDPN ZSCAN31 GALK2 PABPC4L KCNK9 VPREB1 PPP1R35 IL38 UTS2B DPEP3 SOHLH1 VTCN1 PLA2G15 OR2M2 NUMB HLX LTBP3 SERPINB11 NCKIPSD IL27 PYGO1 CSDC2 SLC36A3 ZNF114 TEAD1 PSG8 FIBP SNRNP35 LMX1A ZNF197 ADAMTS4 GAS1 RAMACL SLC7A2 CCL11 MYLK2 EXT2 SOX6 GPBAR1 OR10A5 LNX1 MSLN POLR1C CCDC148 SMIM22 ZNF468 FBXO43 PRSS37 GCNT2 EPS8 KCNG3 PPCDC FBLIM1 SNX11 SLF1 ALG5 CHID1 ANKS3 CFAP91 RCN3 HOPX KDM4E NFU1 SACK1C CCNJL POT1 SAYSD1 LIMS1 ADSL MINPP1 COA4 INS DCST2 TRIM11 REC114 BSG WDR81 MAP4 SCARB2 VCPKMT KDM4C ISCA1 TEX38 GALNTL6 CORO1C PARD6G HELZ2 CLDN18 KLF7 SYNDIG1 ENC1 DCDC1 C4orf33 REEP5 GLP2R PTPN2 NOL6 CLCN5 CCDC87 HLA-DRB1 EIF3L LRRN4CL ABCG1 SPMAP2 ANKZF1 S100A4 OXER1 ARID5A CCR1 ISG15 MCEMP1 LGSN SLC8A3 NECAB2 FGD5 WNT7B EVI2B KCNIP4 ATF6 PSG7 RAD21 OR6C2 ERBIN IFITM2 MAEA SCML4 PGF POFUT2 OR6B1 MCFD2 MSH2 SMIM11 MYO3B CDKN2B FBXO5 PFKFB3 MFN2 HAGH FOSL1 APOC2 MRPL52 RECQL5 RORA CYTH1 KIF25 MCF2L2 COX16 ACSM2A MOV10 FBXO27 RGL4 ZFP1 S100B KRT23 STRA6 ABITRAM TRPV3 INO80C RNF20 RAET1G SSTR5 ALAS1 S100A7 NPFFR2 RHBDL2 SPATA31A6 MMRN1 STEAP3 MORF4L1 ADH7 HSD17B1 COLQ PSCA SPESP1 APBB1 HMGCS1 CCDC184 WNT6 ATL3 SPX CD27 FAM107A TMEM52 FRMD7 ASPHD2 SYTL1 RPL23A MDH2 ZNF337 CDHR5 RPL9 SRSF2 GYPC PTGIR CEP112 COQ4 ADTRP RAD21L1 AKR1B15 STIP1 RELA RAMP2 C1QTNF1 CREB5 NUDC CPM PFKM TRMT1L GPR35 IRAK1BP1 MPC1 GCK YPEL1 IFNAR1 TUBA4A HAGHL PPOX PRL NQO2 TIMM21 PSD3 MBD1 SCN4A CNMD DDX3X SPATA31A1 ANO10 AGTR1 TFB2M LMBRD1 PIMREG IER2 SLC25A25 ITK ADAMTSL5 RXFP1 PSG9 DNAAF19 ODAD2 CD300LF DNAH5 HAUS4 EPB41 POU5F1 GABARAP PNMA6F OR5A1 ADCY5 HBP1 AKAP11 ZIC4 LRP1B CLBA1 HLA-DQB2 RPL27A ABI3 ANGPT2 NPM1 LPGAT1 CWF19L2 CRACDL TMEM89 LILRA1 PLCD4 PRSS33 SDHAF2 NXNL1 GUCA2B ZFP2 KLRK1 LSAMP ANKRD36C PPP2R2C PACC1 KRTAP20-4 CLIC1 NUP214 CARD18 GTF3C5 WDFY4 FZD1 NSMCE2 SLC6A1 CCL28 PRIMPOL IRF3 POC1A WIPI2 ICAM3 DHRS3 UBE2V2 MPV17 OSGEPL1 ZNF460 IFNA1 EGR1 ZNF85 USP7 OR10A6 TAPBPL ZNF433 INVS FXYD2 ZP3 CLEC5A CEP295 SH3YL1 MUC7 MAEL TBC1D15 ZNF385B APOBEC3F LRRN2 CYP2U1 MS4A8 ABCE1 MXI1 NME9 CAPN3 ZNF559 ZNF836 TAF1B GSG1 EIF2B1 MFNG PSD4 FCER1G OTOGL TRMT10B LPAR1 ZNF80 KIAA1671 OR4D2 STK32B STK11IP LCP2 HMGXB3 NDUFA2 MIS18BP1 SCARF1 ATP4B CACYBP HUS1B EPHA4 EIF3G ZC3H11D TTC22 SLC7A9 MITF OR10H4 TPPP3 PTGER3 COLEC11 ACTL9 LIPE PEX12 ANKIB1 CRNN SPHK1 KLHDC8A TUNAR CIMIP1 ITGA3 CREB3L3 LAMA5 MOV10L1 CDIN1 SLC6A4 VWA5A PLD1 SQLE KLHL12 SMCO3 F12 IRGM SMCR8 GPHRA SMAGP CSN3 ZDHHC11 SYT17 ACY3 GPATCH11 GUCY2C FAM216B PRKACA NHERF2 XYLB GPR137 SERPINA3 MFAP3L RPP38 CEACAM8 TYRP1 TRIM7 ANKRD2 CHRAC1 TRIM56 KIF2B BOLL TULP3 AKT1S1 TXNDC2 SLC25A24 PRR19 KSR1 C6orf52 STK32C ARL6IP1 DDX19A ICAM1 LPAR5 FGFBP3 HGFAC SLC25A3 PALB2 C3orf49 ALDH3A1 NAALADL2 RAPGEF3 TBCE EVPL PRR23C INSL4 AHCYL1 PCED1A ALLC STK4 CFL1 CCDC197 SLC22A4 RSPO1 TOP2A MSC CC2D2B TRIM21 RGPD8 LENG9 KRTAP3-2 CAMK1G ANKRD46 ADM2 HYLS1 SGK2 CCR9 BCAS3 MAPK14 SPG7 METTL21A RABGAP1L STXBP1 RASAL2 CD1E SNRPD2 DAGLB C9orf78 GRAMD1B INAVA PRAMEF11 CENPM NPRL2 KHDC1 RFK PDK4 ZNF718 IL37 CCDC77 ELAPOR2 CAVIN2 ARPC5L CRPPA MLN COCH CANT1 TSPAN4 SPATA3 OR10K1 CASQ2 PIGG RCAN3 SNAP23 HSD3B2 NFE2L3 ZNHIT2 ZNF71 ANGPTL4 OR7E24 PLEKHS1 ZFYVE28 CNOT10 ELN DUT PPIB LIPT1 OMG APTX SLC1A7 GCNT3 PRC1 S100A9 CNOT8 TMEM179 MYBPC3 JPT1 LEKR1 GJA1 COMMD6 NMBR UNC13B GABRA2 MTNAP1 NUP85 OR6K3 LRRC49 EPS8L2 RABGEF1 WDR74 CBLB HDAC11 POFUT3 NHLRC4 EEF1D RGS3 ZNF233 RARG SPATA6L LYPD5 NCBP2 CYP21A2 NKPD1 DGLUCY PSG1 PRR23E TRMT10C LCN8 BPIFA2 CAPN5 DSG4 A1BG CWF19L1 P4HA2 DTNB PCDHB9 BCL2L13 PTPRN2 FAAP100 OPRK1 SLC6A12 KCNQ1 MYCL NRSN2 FDX2 OR2AG2 ACVR1C NAA16 PLEKHN1 MUC17 DNAJC25 TAGLN TBC1D16 ZMIZ1 JADE1 GPHA2 CAST ZG16B LUZP2 LILRB1 SENP5 MTRFR GABRG2 AFM HNF4A SLC22A31 SLC6A3 CIROP TFG CCDC144A C9orf57 STING1 MPP2 PI4KA SHF AQP7 FGD6 COL10A1 NSMAF PSG2 ANKLE2 MBD3L1 MRPL39 NMD3 ITIH5 PDE10A OPA3 RABGGTB NR2F2 TPT1 WFDC1 MTFP1 CTCFL IGFBP2 SPEM1 CXCL16 ARB2A IL1RAPL1 CIMIP4 EDEM1 USP31 RPL29 TPO AK5 RSU1 CPXM2 SYT8 SEMA5B GDF10 NCOA4 ARFIP2 CSKMT TCP10L BMAL1 PAH RBM33 ITGB2 PC LEUTX TRAPPC3 OR6J1 KCNJ10 TMEM123 SLC35A4 ZNF7 AP5Z1 RASGEF1A HPN NOS3 ARMC2 PPIC TNFRSF4 DCAF4L1 MYOT AP1G1 PDGFRL CFAP70 RMI1 LCE4A SLC6A16 PTGDR2 TRIM16 COX15 PGAM5 HBZ SP140L BCL9L STK3 CFAP90 A4GNT TRIM6 ASB14 ING5 MGAT4C ODAM C1QTNF3 KLC3 TMEM203 FCF1 LY75 CCL23 TP73 LY86 ATG10 OR4X2 SRGAP2 CCDC142 REXO4 MAD1L1 MASP1 ELAVL4 IGFALS CD5L DIPK1A ZNF738 DDX19B ENPP4 ACER3 ZP2 MATN2 SENP1 ZNF700 ZBTB25 IL34 KCNE1 KREMEN2 UVRAG EDNRA IL32 ZNF789 TMEM119 TAF6 CAPG UXS1 GP5 OR10A2 ZNF3 IFITM3 PIK3R6 NUDT1 DEPP1 WDR53 KCNMB2 OTOP3 RPL36 CLASP2 XCR1 DDX18 PABPC5 ANKRD55 RNF151 DDIAS MALT1

Column: 41598_2023_34770_MOESM4_ESM.csv--Unnamed_7
Caption: From 62 Yoruba individuals, **1**  Supplementary Information 4
Genes (107): VTCN1 SAYSD1 C4orf33 GJA1 KCNQ1 IRGM DNAAF19 IFITM3 CD1E SPART PTK2 ODAM RXFP1 FZD1 FBXO27 MXRA7 MRPL52 NPFFR2 ANKRD36B RHBDL2 ZNF80 PCDHB9 STRA6 TUBA4A MAPK14 MMRN1 SLC22A31 HLA-DQB2 PNMA6F AP5Z1 RMI1 COX15 LANCL1 CAPG FAM107A LENG9 CPM STIP1 MBD3L1 ACTL9 RBM33 SLC7A2 CDIN1 FGFBP3 CFAP70 CEP112 TUNAR WDR53 PSG9 NFE2L3 HSF2 ANGPTL4 NKPD1 POLR1C GPA33 GCNT2 TFB2M ZNF718 SLC8A3 LIPT1 PTPRN2 TRIM7 ACSM2A OR10A2 NFU1 AFM EPS8L2 ENPP4 C9orf57 DTNB LPAR1 ZP3 NSMCE2 ZG16B POU5F1 RASGEF1A STXBP1 RAMP2 MFN2 MATN2 HOPX PSCA ALLC COLQ TTC22 GABRG2 CXCL16 PDK4 KHDC1 COLEC11 SCARB2 C6orf52 CYP21A2 SLFN13 NDUFA2 RPP38 OR10A5 MFNG PIMREG TSPAN4 MPV17 RECQL5 VDR IL38 STK11IP CCDC197 GPR35
